Paper: PMC5479695
Gene lists read by software from the paper's tables and supplementary files (Rummagene). Names were converted to human gene symbols, whatever the organism studied; row order is not kept.

Column: elife-24523-supp1.xlsx-STARS-Gene_Symbol
Caption: of which 36 genes were called by both algorithms (Figure 1—figure supplement 1F and **Supplementary file 1**)  Genes ranked as significant by either STARS or RIGER.DOI: http://dx.doi.org/10.7554/eLife.24523.015
Genes (47): NFATC1, ADORA3, PSMG2, LUZP2, PDGFRL, BUD23, AP4B1, ZNF224, SUGP1, KCNK15, HOOK3, TBC1D32, PIM2, YBEY, SLC43A1, ZG16B, SLITRK1, PMPCB, CC2D1A, EHHADH, GIMAP6, PBX1, C9orf85, ZFP1, PSMF1, EIF2B3, PSMC3, MAP3K20, IFNA14, TACC1, EIF1AX, GNRH1, ZNF565, ZSCAN1, RPAIN, CRYZL1, ZIC3, BRD10, SYNCRIP, PYCR3, GALNT5, TCIRG1, MED13L, PCDHGB3, FPGT-TNNI3K, ZNF808, DCAF4

Column: elife-24523-supp1.xlsx-RIGER-Gene_Symbol
Genes (46): ZFP1, KCNK15, ZIC3, PSMG2, EIF1AX, EIF2B3, TACC1, RABEP2, C9orf85, EHHADH, SLC43A1, BRD10, PMPCB, RBPJL, UBASH3A, INO80, PDGFRL, CRYZL1, IFNA14, NFATC1, CD1A, ZSCAN1, CC2D1A, LUZP2, PSMF1, PSMC3, TCIRG1, ZFR, SUGP1, DCAF4, PIM2, SRP54, MED13L, ADORA3, GNRH1, ZNF565, RPAIN, RPL23A, PCDHGB3, CNNM1, HOOK3, TBC1D32, NAA25, PYCR3, GIMAP6, SLITRK1

Column: elife-24523-supp2.xlsx-Sheet1-symbol
Caption: shRNAs targeting these genes for their ability to facilitate cell death upon PI3K inhibition (**Supplementary file 2**)  Details for shRNAs used for the five identified genes.DOI: http://dx.doi.org/10.7554/eLife.24523.016
Genes (5): TACC1, MAP3K20, ZNF565, PIM2, ZFR

Column: elife-24523-supp3.xlsx-HTH-01-091_ICKP-Target_Kinase; elife-24523-supp3.xlsx-HTH-02-096_ICKP-Target_Kinase
Caption: or ZAK, we identified two compounds that target PIM2 and three compounds targeting ZAK (**Supplementary file 3**)  Structure, kinase selectivity and potency information of small molecule inhibitors targeting PIM2 or ZAK.DOI: http://dx.doi.org/10.7554/eLife.24523.017
Genes (97): MKNK2, DAPK1, MAPK1, MAPK15, DYRK2, TGFBR1, RPS6KA5, MAPKAPK2, MAPK9, CHEK2, ULK2, CHEK1, RPS6KB1, PIM1, PKN2, MKNK1, JAK2, STK11, STK33, PDGFRA, RPS6KA3, MAP3K11, TBK1, NUAK1, MAP3K9, TTK, EIF2AK3, MARK2, SGK1, TLK1, PKD1, RIPK2, MAP2K6, SIK3, MAP2K1, NEK6, MELK, TESK1, MAPK8, PDK1, STK26, MAP3K5, CLK2, INSR, PAK4, PLK1, PIM3, RPS6KA1, BTK, MAP4K5, IRAK4, PAK5, PHKA2, IRAK1, ZAP70, WNK1, TTBK2, CAMK1, MARK3, MARK1, ULK1, TEK, BRSK2, MAP3K1, TTBK1, PAK2, PIM2, HIPK3, MAPK7, YES1, SIK2, PAK6, MAP4K3, HIPK1, BRSK1, DDR2, PTK6, DYRK3, STK24, MARK4, SRPK1, ERBB4, TSSK1B, MAPKAPK3, MAPK10, MAP2K2, MAPKAPK5, HIPK2, DYRK1A, MINK1, SYK, CSK, GCK, STK3, INSRR, OSR1, MAPK3
